Gene lists read by software from the paper's tables and supplementary files (Rummagene). Names were converted to human gene symbols, whatever the organism studied; row order is not kept.

Genes (16): ABCC3 APOA4 APOM ATP5IF1 CANX FEM1A GSTM4 IL32 IP6K2 NINJ1 PC PRLR PRODH2 SOCS2 SOD2 TTR
Column: 1471-2164-12-560-S2.XLS-Table_S2-Table_S2_Primers_used_in_this_study
Caption: The position weight matrices (PWM) of the DR1- and DR**2**  Additional file 2Supplementary Tables. Six tables with frequencies of HNF4α binding sites in repetitive DNA, complete PBM and GO results, and primers used in this study  Click here for file

Genes (14): ABCC3 APOM ATP5IF1 CANX FEM1A GSTM4 IL32 IP6K2 PC PRLR PRODH2 SOCS2 SOD2 TTR
Column: 1471-2164-12-560-S2.XLS-Table_S2-Unnamed_1

Paper: PMC3252374
